Gene lists read by software from the paper's tables and supplementary files (Rummagene). Names were converted to human gene symbols, whatever the organism studied; row order is not kept.

Genes (5): VCX3A SPP1 CACYBP HMGA1 PLOD2
Column: main.nxml-Table_1-Id

Genes (57): MMP11 PLIN2 POSTN CERCAM SERPINA1 SPP1 LY6E MXRA8 CXCL3 SLC16A3 COXFA4L3 HSPA1B HOPX RCN3 GLB1 MDK COL6A3 THBS2 CTSK SERPINE1 PLOD2 F2R SULF1 COL3A1 SERPINH1 HILPDA MMP14 TGFBI MMP9 LOXL2 CTHRC1 PDLIM4 ZFAND2A COL1A1 UBE2C IFI6 QPCT COL5A1 LUM C5orf46 NQO1 VCX3A BNIP3 S100A10 MEST TMEM45A CACYBP PAGE5 DEFB1 HMGA1 CCL3L3 P4HA1 CCL20 NTM CLEC11A GPC3 HSPA6
Column: mmc2.xlsx-tableS1-Gene

Genes (23): NQO1 CTHRC1 SERPINE1 SLC16A3 ID1 HMGA1 POSTN COL1A1 VCX3A S100A10 COXFA4L3 MDK MMP9 MMP14 C5orf46 CACYBP GLB1 UBE2C LOXL2 PLOD2 SPP1 HILPDA TMEM45A
Column: mmc2.xlsx-tableS2-uniCox_analysis

Paper: PMC12212742
